Paper: PMC8909509
Gene lists read by software from the paper's tables and supplementary files (Rummagene). Names were converted to human gene symbols, whatever the organism studied; row order is not kept.

Column: cancers-14-01266.nxml--Unnamed_0
Caption: differences in gene expression between the two groups in univariate analysis were listed in **Table 5**  Univariate and stepwise multivariate Cox regression analyses to validate HER2-related genes associated with OS rate in TCGA data setCovariateRPL19RARAKLRG1WNT1ZEB1SNAI2EGF
Genes (7): EGF, KLRG1, RARA, RPL19, SNAI2, WNT1, ZEB1
